Paper: PMC10863403
Gene lists read by software from the paper's tables and supplementary files (Rummagene). Names were converted to human gene symbols, whatever the organism studied; row order is not kept.

Column: ol3c03059_si_001.pdf-2-Atom
Genes (11): BBS9, C12orf57, C3, C4A, C5, C6, C7, C9, PLAC8, SUPT20H, TBL1XR1

Column: ol3c03059_si_001.pdf-4-Unnamed_1
Genes (8): BBS9, C12orf57, C3, C5, C6, C7, C9, PLAC8

Column: ol3c03059_si_001.pdf-6-Table_S6_Torsion_Angles_in_for_7
Genes (10): C12orf57, C2, C3, C4A, C5, C6, C9, F2, F3, SUPT20H

Column: ol3c03059_si_001.pdf-6-Unnamed_0
Genes (8): BBS9, C12orf57, C2, C3, C5, C6, C7, C9

Column: ol3c03059_si_001.pdf-6-Unnamed_1
Genes (10): C12orf57, C2, C3, C4A, C5, C6, C7, C9, PLAC8, SUPT20H
